Paper: PMC5310278 (part 2 of 3)
Source: Rummagene, which extracts columns of genes from supplementary tables. Genes are given as human symbols even where the study used another organism, and not in the table's order.

Column: 12864_2016_3260_MOESM4_ESM.xls-Table_S3-Unnamed_4
Genes (2162): H1-6, ADAMTS20, IFNA14, NFIC, CYLC1, CD1C, DGCR2, METTL1, GMNN, TFDP2, BAG1, SLC2A5, CD163, ZNF365, TNP1, CPNE6, GRIA4, CEACAM1, TCF20, ATP6AP2, CORIN, SERPINB10, IFI27, SLC1A7, COL11A1, CTNNA2, LOX, APOD, CEP63, HOOK1, NDUFS7, ARVCF, SFRP1, PALMD, IL2RG, GMIP, CFD, DLG1, FBXO41, PDXK, PLA2G3, CP, RGS13, CXCR6, SOX11, PDE4A, CD320, TXNL4A, CARD14, ATF7IP2, SYNPO2, HDAC6, ENTPD2, LAMB4, PGPEP1, GLIPR1, FBXL7, DAZAP1, ADAM22, PIGK, C1orf50, GHRHR, CDC42BPA, CPLX2, HEY1, CSF2RA, ABCC3, MAP4, ATAD3A, DGKE, MYO5A, HDC, SYN3, TBXA2R, KCTD14, HOXA11, DIPK2B, ZBTB16, GNRH2, RFK, LTBP2, SMPD1, KCNS3, SAP30, HTRA1, IGF2BP2, MMP15, ACOX3, CDC42, PTTG2, TOLLIP, GPR107, SLC4A7, INSR, GRIN2C, DDX28, ADAM21, RAB3B, PLPPR4, GRIK2, NPTX2, UTP11, HYI, ZNF764, MYO3A, WNT5B, CLEC4E, MAZ, MLC1, UGDH, CREBBP, GPR37, TMEM94, SIDT2, ZFAND5, COQ8B, FAP, PLK3, INAVA, LAIR2, ABL2, RBM7, PLA2G2F, TNFSF4, NDUFB8, SST, THBD, MFAP2, GPC3, INTS5, DCK, ALDH5A1, OTUD4, TFPI, TMEM135, CD3D, PPARA, TRAIP, RIMS1, SLC37A1, GJA3, POU2AF1, ASPHD1, LILRA2, BNC1, LCE2B, ADGRF1, STK11, TUB, GUK1, MCHR1, SP4, FGFR4, PNMA3, SREBF1, AKR1D1, RAD54L, GYPE, SEMA3A, MS4A2, UBE3A, SERPINB9, E2F5, PIK3R2, SMARCD2, NR2E3, ANKRD1, PSMD13, EDA, RIMBP2, EHD3, ADCY1, USP6NL, CFH, PDCD4, CDS1, KCNJ12, PAPSS2, ZAP70, TMEM53, PELP1, PSD, UBE2E3, TEX12, ZNF197, CREB3L1, TFPT, POU2F1, SMARCA4, MYH1, MAGEC1, FRMD4B, FOXF1, TNFRSF21, ESM1, TANC2, EPB41L4B, JAM2, NDUFA6, CDC14B, ENTPD7, MIA2, GPT, OSBPL3, NFATC2IP, PHOX2A, IFNA17, KRT31, LY6D, AKAP12, TNIP3, CFHR2, PDE1C, MPHOSPH6, AZGP1, CA1, IL6, GNAI1, EPB42, UBQLN3, GLRX2, XPNPEP1, SLC22A7, DPEP1, PDE4D, DCAF1, KLHL23, NRTN, PLCL2, HYPK, PTPRD, OR2H2, MAPK4, SPP1, RAB6B, ESD, SLC2A8, SMPD2, FKBP1A, OR1G1, PDE9A, CYP2A6, ESRRB, LGALS1, PES1, ASIP, GCLM, PNPLA3, RDH11, SPDEF, NOX1, ADARB2, PTGES, FOXD1, ELMO1, TAP2, NCR2, SYN2, CPT2, LMOD1, TULP1, LRCH4, FBXO11, PCDHGB6, PITPNM3, PLEKHB1, SCNN1G, LRTM1, HSD17B12, SOAT1, SOX1, WDR76, DGCR8, ZNF214, RGR, TRPV5, ETV4, TARBP2, BCAN, TRPM3, BRD7, C1orf115, ASB4, TFE3, ZPBP, ECHDC2, GRIA3, SERGEF, FMO1, LTK, CKM, CITED1, POU6F1, FBXL5, CMKLR1, FMOD, SLC22A17, CAPZB, GIPC2, NAV1, RASSF7, PTCD1, PEG3, EMILIN2, TOE1, DPT, NCBP2, EYA1, NOSIP, CYP11A1, LIN7B, SLAMF8, IDUA, FEZ2, NEK11, FOXE1, SPRY4, RFPL2, ARL3, CLN6, ZNF221, H1-3, BCL3, EMID1, CAD, RAB26, PDGFC, CADPS2, IL16, SERPINB13, ADGRL4, SH2D3C, KCNN3, NAV3, KLF1, SAMD4A, NCF2, WNT5A, CCL18, ADAM12, BICD1, CBLC, PIN4, HMGA2, SLC30A4, APP, TULP2, CASQ2, PPIH, ANAPC13, TFDP1, MAN1C1, PRMT2IP, A2M, HSPA4, RHBDF1, UTP14A, ZDHHC14, SORT1, OPCML, RSF1, CXCR4, VAMP5, GPR18, RARRES2, MARK1, ACSBG1, HELLS, AQP8, CARTPT, BAIAP3, GAP43, GABRA4, COL18A1, COL11A2, TMEM134, CORO1A, RRM1, LSM4, PDCD11, TIMM17A, S100A1, WNT1, RNF32, EPC1, ADCY3, MMP19, PIGG, NUCB1, UBAP2L, AAK1, TNFSF14, MT1X, EIF4G2, CARD8, GCAT, HSBP1, ENDOG, DNAH9, MBL2, DLEC1, USP2, ZMAT3, ECE2, GK3, TCF3, ARR3, PMP22, ENSA, CDX4, DGKI, NCAM1, VEGFD, ATRNL1, DUOX1, USH1C, GJA5, RAPGEF5, KCNA1, TMEM80, BTRC, MAGED1, DLK1, FUT3, MBD3, ARL4D, TSPY1, MRPS15, POSTN, RPS19, SAG, G6PD, CD84, TNFRSF11B, SPAG16, IGF1, NAALAD2, IFITM1, CASP10, PIK3C2G, HCN4, ADAMTS5, TSPYL5, MYOZ3, PARL, ZNF208, CLN5, BLTP1, TNS4, FJX1, BMAL1, RUNX1T1, TRMO, TMC7, CD2BP2, ITPR1, AQP7, SCGB2A2, ZNF557, EPB41L3, F5, PRRX1, STAT5A, CDKL1, APOA2, DNAH7, TBX1, TRHR, ADARB1, DEGS1, SGCB, DBP, OPHN1, MAGEB4, CKAP4, ITGB6, DCC, SKAP1, PLEKHG3, ANXA11, PRCP, CCND2, PCK1, HABP4, FYB1, DOCK4, H3C12, PDE6H, AQP1, ANPEP, GADD45GIP1, PARVB, ATP4B, RABEP2, SRPRA, INSL5, GRIK3, MGAT5, FGF5, FRMD4A, FEN1, KRT38, HHLA2, PPAN, ASNS, TMEM121, PTGER3, RPS6KB2, RCE1, STMN2, COPA, CAMK4, KIR3DL1, SNAP29, NUP210, MYBL2, AKR1C1, IGFBP7, TXNRD3, MAP1B, ELOVL6, CYP2C9, PDE7B, MATN1, MRM2, VPS33A, MAGEA6, CEP295, MRAS, PTPN1, CA10, ZFPM2, TMOD2, KDELR3, ADAMDEC1, CCNP, IFNA10, RNF185, CYP2C18, FERRY3, LDHB, SIX3, INSL6, CSF1, KCNMB4, GAS1, DSC3, DNAJC10, PAX3, RXYLT1, CAVIN3, MFHAS1, BCAT1, SAMM50, AHI1, SIM1, PTGS2, RAB36, CFAP410, HOMER1, KLC2, TMCO1, ESS2, KCNJ3, ALMS1, C11orf16, SRPRB, LALBA, RET, ZMYM3, KATNB1, MAGI2, FETUB, PLEKHB2, NDUFS6, GPR176, CYP4A11, AASDHPPT, ABCA3, MUC13, EBF2, PIK3C2A, SCN2B, DSG3, CKMT2, PRKAR2A, SCEL, MAN1B1, GABRG3, ADGRL3, MAPRE2, FGFR3, COL3A1, KRT35, FHL2, AKT3, FN1, PURG, NR2F1, CHRDL1, S100A2, QPRT, SLC8A1, PLXDC1, EIF5A2, MYO1D, EDIL3, ADAMTS7, PTMS, ATP5MG, BACE1, POLD3, GALE, RNPEPL1, CHST10, AFF1, SOHLH2, TDRKH, LRP3, SMC3, BCR, PAK5, PPP1R14B, TRAT1, TRHDE, MAFF, HRH3, IL15RA, IKBKE, FMO5, TRERF1, B3GALT5, NSF, ERC1, KCNJ9, FGA, ALDOB, GP2, PTN, CLEC7A, SCO2, OPRK1, MAP2K6, GH1, DIXDC1, EGF, PCDH17, EHBP1L1, STXBP6, PLAU, IL20RA, SIX2, RRAGD, NFRKB, MAOB, INHBA, CRLF1, MUSK, TBL1Y, PHF20, ALB, FGF2, GAS2L1, AIPL1, H2AX, FRY, ASS1, CYP2D6, SCG3, ROM1, NFE2L3, SNRPN, COL5A1, PYCR3, CCDC69, CA14, IL1A, TNFAIP3, GPR22, AKAP7, FGF22, ACSL3, TMF1, ATP5MC1, SCN4A, EI24, FOLH1, FLRT2, CFP, RIBC2, HABP2, SCGB2A1, MAST3, ST3GAL5, RCN3, GNL1, SNAI2, DDC, LRPAP1, CHAF1A, NFX1, FRZB, CLXN, PVR, MUC1, MAST4, ENG, UNC5C, OPRPN, ADRA1A, TESK1, GDF11, ADA2, COL5A3, LRRC3, TESC, SERBP1, GMEB1, CRH, ADAMTSL4, RUSC2, LDLRAP1, MCM6, EWSR1, MALL, ST8SIA1, USH2A, PSMD4, SLC39A9, PACRG, HS3ST3B1, NR5A2, KCNMA1, GYG1, PRKAR2B, SLC22A6, ACAT1, IL11, TKTL1, GRM2, SPARC, ENPEP, MRPS31, TRPM1, TNIK, PPP2R2B, COL4A2, ROR1, CPE, GPX5, FBXW7, NDUFA1, ASRGL1, RPS11, PPIF, ELSPBP1, ARHGAP24, OCA2, DLGAP2, NPL, RANGAP1, SEMA3D, CCDC22, PAPPA, RFTN1, ATP5ME, KNL1, IDI1, DIP2C, TM6SF1, SMG5, OPRL1, KERA, ZNF667, CD69, PCDH7, FSHB, DAPK2, KLK6, SLC9A2, GUCY1A2, SERPINI2, POU3F1, TPTE, TLR8, TEK, SEC14L5, SEC23IP, INHBC, TRIM14, RGS16, ELOA, EVC, SH2D1A, GBA3, TCF25, CNN2, EMCN, PCOLCE2, ZNF3, TIAM2, CYP2B6, C10orf88, F2R, KLK15, SNTB1, ST6GALNAC5, BEX3, CYB5B, GNGT2, PPM1F, SLCO5A1, FCN2, PCDHGC3, PDE1A, GRIA2, KCTD12, KCNJ4, BTN1A1, ST6GALNAC4, FBXL15, CALM3, PSG9, PAK1, RRM2, UNC13A, ZNF7, ELAVL2, TPH1, GMDS, IL4R, TBL1X, GALK1, DTNB, PLXND1, NOX4, PDE6G, FGF7, OSBPL8, CACNA2D1, TCF4, ADGRG1, NOVA2, MAGEA4, TFAP2A, SUSD4, KIF25, DBH, BRDT, ETS2, VASH2, NFATC4, ITSN2, SLC22A2, BICD2, RAMP3, XDH, MDFIC, CSF1R, KLHL18, COPS8, TATDN2, GPR31, GSPT2, TGM3, MYT1, RPL38, MCTP1, APOB, GRIN2A, ZFR, ING2, PTPRB, COL16A1, MED12, SUB1, GADD45A, NRP2, INTS1, ASCL1, TRPA1, SOX5, AOX1, PMS1, VWA1, MECP2, LMTK1, SLC39A8, TNFSF8, MSTO1, RGS10, PAPPA2, SLC2A3, ADORA3, GRID2, DNAJC1, C4BPB, RAB28, NPAS2, IL1RAPL1, SCD5, AP4E1, HPSE, DMD, ERG, TUBA8, NECTIN3, TRIM10, FH, INTS11, KNG1, LEF1, TXLNA, RPS6KA1, CHST8, PCYT1B, TPP2, ADAMTS3, CYBB, EP400, HAS2, YIPF1, BTG4, TIMP1, DYRK2, KRT33B, KCNQ2, COLEC11, ASXL1, F10, SLC25A17, EIF1, TNFRSF11A, DDX49, ADRA2A, FCGR2A, SCAMP1, KCNK2, CDT1, SLC30A3, APOA1, ATG10, CDCP1, HTR4, ADORA1, UNC93B1, DLC1, ACTL8, FAM53B, RIN3, SLC12A8, TUBB2B, GALNT10, NDST3, MAGEL2, SERPINA1, NR1H4, HLF, KLHL25, PRDM5, LAMP1, SLC12A1, STAB1, BPNT1, GRK2, ETV5, KLF12, LRP2, CD28, STAC, GABRD, RUNX3, EDA2R, GNAO1, PLAG1, REST, OBSL1, USP46, NSDHL, HPCAL4, SRD5A2, PTHLH, RORA, CDH6, ARHGAP25, TBC1D19, CAMP, SLC12A3, PTPRZ1, CSPG4, SERPINF2, ANGPT2, TRPM8, MYO10, PDSS2, GRHPR, GRM7, CBX2, PTPRR, GOLGA3, PTH, ARHGEF12, PLAGL1, KIR2DL5A, SEMA3F, LUZP1, COL6A3, HAPLN2, HSPA4L, ZZEF1, EML2, ONECUT2, SIRPA, SCN8A, SGSH, ZMYND11, CFAP298, RASAL2, CPA3, UBE4B, GRWD1, PRSS23, TBL2, DAPP1, GREM1, ADGRB3, F12, CTTN, GAD1, SAMHD1, TFB2M, MT1F, POLR1E, CLOCK, CD5, LAMA1, ATP8B4, WDR4, PSMD2, PLCH2, ALDH1A2, GUF1, KLF2, GPRASP3, TIMM17B, TFEB, SEMG1, LY6H, FGD2, ZNF562, CYP3A7, ATP10B, CAMK2N1, PCDHB3, FTSJ3, SPOCK3, OAZ3, TTC33, SLC19A1, CAMK1D, DNMT3A, NDUFC2, FNDC3B, SNX19, MMP28, BMP15, NMNAT2, KCNH2, DOK4, CACNA1E, SPTBN2, B2M, HHEX, TAX1BP3, FOXE3, KLHL27, NCAPG, CYP2A13, CASK, CLDN6, ZNF710, PMP2, EPS8L1, INTS6, RGS6, SYNGR4, PDE3B, PTGER2, CNN1, ST8SIA2, MFAP3L, CCDC85B, METTL9, CASP8, B3GAT3, AMMECR1, APOC1, GAB1, HIGD1A, GSS, NUDC, CCR2, LRRC31, TRIM62, PLEKHJ1, GPX3, AMHR2, DDX43, AUTS2, VPS37A, MNDA, ELAVL1, TCL1A, CDH17, NUBP2, PPP1R1A, GARNL3, GPR135, MAP1A, MLX, KCND2, PDE4DIP, SH3PXD2A, MRPL41, UCHL1, PSIP1, FXR1, FHL5, EPB41L2, ZNF544, ST14, CYSLTR1, RAVER2, GRTP1, ATP2B3, APOC3, SEC22B, SIX1, ODAD2, OPA3, PLVAP, KRT5, ADH1B, SH3GL3, BIRC3, SLC16A7, DNAJC3, SLC3A1, SYCP1, CEACAM3, POMT2, PITX3, GUCY2D, ZIC1, BMPR1B, CNKSR2, COTL1, LRCH3, PRKD1, CYP2C8, CXXC4, SEPTIN9, EIF2B3, DACH1, ENAH, CTDSPL, CCN5, NLGN1, DPYSL4, MARCHF3, LMO7, GRAP, INPP5A, VGLL1, MSRB2, UTY, LAMC2, MEP1A, LECT2, PLAAT1, MAN1A2, DUT, ITGA9, TMEM144, HES1, MAGEA8, NEUROD2, PAX1, DIPK1A, SCML2, EBP, PARD3, GGT1, PTPRE, GABRG2, TPM4, WWOX, KHSRP, RDX, POMGNT1, PAF1, COQ4, MPPED1, PDPN, BMP7, TMPRSS4, CD52, ANKFY1, GLI2, DCN, TAF7L, CPNE7, EXTL3, TRIM22, MAGI1, GNAZ, SFTPC, CHML, PHTF2, MCOLN3, NXPH4, ATP2B2, TUFM, TUBB2A, ADGRL1, FOXH1, FOLR2, CDC42SE1, MRPS18B, AIM2, UPB1, ELOB, GRIK4, MYLK, CSRP2, MFGE8, HRK, PDE4B, CTF1, HPSE2, SSX2IP, TIAM1, PRSS21, NAPA, RPN2, TNFRSF10C, DDX19A, MTHFD2L, PRKAA2, TLR4, AVPR1B, MLF1, PLAAT2, HS2ST1, ST18, HOXA5, SCLY, RND2, ZNF688, LHX2, PYGO1, RPRM, FRYL, GTPBP8, APBB1IP, CTAGE1, XK, GJB1, IER3, GLT8D2, MBD4, BAGE, TK2, GALNT6, SPART, SHOX2, RAB20, GNRHR, B4GALT3, TMPRSS6, MAP3K20, INSL3, CXCL5, CHRNA4, NEO1, CNKSR1, SLITRK5, QPCT, KCNMB2, STIMATE, CDC25A, KLHDC4, E2F1, TPSG1, IFNA4, LRIG2, PPFIA1, ABCB9, MEF2C, TP73, ATAD2, HAPLN1, TMED3, SEPHS2, SNTG1, UBN1, NAV2, PXDN, PDGFRA, NF2, FLT1, GRB2, SCGB1D1, CD14, PSG6, GAS7, AJAP1, MCM10, PKDREJ, OSBPL11, STK39, IGFBP6, AKAP8, FGF9, STK24, KRT24, CANT1, ETV2, FOXC2, ATP10A, COL21A1, CCL13, SLC16A1, PAOX, UBE3B, PAWR, CEACAM5, CCNJ, FAH, NMB, ITGA4, IRAK1, SIGLEC9, SULT1E1, B3GAT1, WT1, MYDGF, COQ2, MORC4, WNT8B, STC1, TLL2, ELK3, KRT6B, GALNT14, KRT84, DAPK1, THRAP3, TIMP2, FCRL2, APBA2, PC, DLGAP4, RIMS2, RGS1, ADCY2, GCN1, MRE11, PLA2G4C, KLF9, NEK1, SKIL, EGR1, HSPA6, RAP1GAP, ZNF573, LRRC17, CYLD, TENT5C, ECHDC1, ITGA8, KDR, DNAI1, EIF4G1, HBE1, BTNL3, GINS2, HSD3B1, AP1S2, GFER, ENTPD6, EGFL6, SDF2L1, EPHA5, SPON1, MARCHF1, GRP, MACROH2A1, EAF2, HDAC9, HNF4G, MXRA8, GPR20, WFDC1, GAD2, MELTF, FZD3, OSM, DLG5, MOG, SH3GL2, BMP2K, CDH11, CLCA2, RARB, ECT2, NGB, RGS7, RNASEL, QTMAN, CACNB4, TEX13A, HSPB7, PAX8, MC2R, SP2, SLC6A5, ANKH, CYB561, SUV39H1, ALOX15B, SLC23A2, SEMG2, DGKG, CLCN5, ITGBL1, PEX16, KCNJ5, IFNA7, HIF1AN, NR6A1, UBL4A, CCKAR, COL13A1, CHD1L, ZNF444, PTPN22, ECHS1, SYNGR1, VPS4A, MYCN, ACTR2, PPFIA3, FAS, SERPINC1, MRPL52, RGS20, H4C3, VPS37C, WNT3, ITGB2, TUBGCP5, UGT2B28, EPHB2, TSPAN2, AMH, ABCB6, CASP6, TGFB2, PCSK2, MYL2, RGS9, TRDN, ZIC3, MRC2, BDNF, SSX3, SUPT5H, BRSK2, MAB21L1, KHK, LMO3, TRPV6, GADD45G, NXN, CCDC28B, VASH1, PCSK5, CR2, MRPS18A, ABO, MAFB, TTBK2, LDB3, C6, MMP27, IGF2BP3, CPA2, SIRT5, CAVIN1, NFKBIE, ZIC4, CBR4, LPP, APOE, IKZF1, SNCG, ADGRB1, GATA4, CYP46A1, NUDT4, TIMP3, ULBP2, PPIG, CDH16, CNTNAP2, SSTR1, FHL3, VLDLR, PSEN2, PAPOLB, RUBCN, PCDHGA9, TSC22D2, CRELD2, WNT7A, RARA, OR2F1, IRGC, AP3B2, PLCB2, CASP1, SOS1, NRXN1, FCAR, LAMC3, NISCH, CACNG2, CPM, E2F3, POGLUT2, FAIM2, NCALD, PHLDA2, PTGDR, IFIT5, ADAMTS8, SHISAL1, NDUFA13, COX5B, RPL10L, ADAM18, MMP24, IFNAR2, NHERF4, CDK10, QKI, BHLHE40, TAS2R8, QDPR, PSMB9, TIMM8B, ARHGAP45, DTNA, COL14A1, MYCBP2, SOX21, ITGB4, SLC27A2, THPO, KIR2DL1, SEMA6B, GRB10, CYP3A4, CRABP1, KLHL22, MBNL1, ATP7B, CCNB2, GAL, ESR2, LSP1, NBL1, GNG4, SLC25A11, RAG1, MRPL23, NR4A3, TGM2, ADAM7, CALM2, PCBP3, GCNT1, MLANA, FRG1, WNT16, GCNT2, ITK, GRK5, PDIA3, TOX, CHRNA10, ATP5PO, NENF, CALR, PGLS, SDC1, OTULINL, DKK3, TMLHE, PHTF1, CSPG5, NCR1, OR7E24, ICMT, OBSCN, CHST11, VPS53, HTR2B, TBC1D1, SPCS3, P2RX3, ATP2B4, TLL1, ABCA5, MYL1, GDPD5, TPST2, GPR85, ARPC5L, TMEM33, RPL27A, ANTXR1, TRAF3IP3, SEMA7A, NDUFA3, MS4A6A, FDX1, MCF2L, MYL3, DHX30, NOX3, KCNV2, KCTD17, ST3GAL1, SALL1, PACSIN3, NAB1, PRX, KLK2, APBB1, PPM1H, CXCL9, ME1, PRND, NOTCH3, ADGRA2, TMEM92, CDC7, PLSCR1, MSX1, CDH7, ADIPOQ, PPM1E, EGFR, CCNE1, MAB21L2, RGS2, HMGB2, TRO, DUSP6, IL27RA, GNG12, CD3G, SLC35C1, BMP6, MCF2, RBM26, GPA33, C11orf21, SQLE, RNF40, CD40, FUT6, NCKAP1L, ITGB3, GEM, WNK1, CBL, PPFIA2, NEUROD4, KCNK13, FCN3, EGR3, STX8, PPP2R1B, HMGCS1, DLX2, HIF3A, FZD4, TSPAN3, SULT4A1, PLLP, SPN, EYA2, NTHL1, GRIP2, TSSC4, TINAGL1, RRBP1, ZHX3, BTNL2, FRMD1, COL4A3, TGFBR3, ARF1, TMEM163, EDF1, ADH7, CTSH, SEZ6L, BMP3, PRDM12, SCN3A, WDR41, MCL1, AGRP, KCNE5, PNMA2, SLC1A3, RANBP1, EPN3, CYP27A1, RECK, ADAM19, ADD2, OR5I1, YARS1, PANK2, PAX4, MRPL35, XYLT2, TMEM161A, LILRA6, USP36, CDH19, B4GALT6, PHLDA1, FBXO28, LY6G6D, TMPRSS5, SNCA, TSPAN32, MTSS1, NCAPH2, EPB41, RELN, RBM39, PCLAF, LAMB3, ART3, FABP6, ZNF160, GRIK5, OSBPL1A, LSAMP, ELAVL4, GALNT7, CYP19A1, IL6ST, PPAT, ATM, TUBAL3, MFAP5, CFTR, POU3F2, TMEM63A, NFASC, RAI1, SLC16A10, SELL, CD36, SPEN, GPR15, CPT1A, PDK3, FASLG, DIO2, PLOD2, HBB, MS4A3, LETM1, TMED9, ITPRID2, PBX2, CEP164, HOMER3, SPATA6, GUCY1A1, TOP3A, CD1A, TBC1D22A, ITIH5, COL4A1, SELPLG, SPRR2B, STUM, CTAG2, ENTR1, SCN1A, CTNNA3, RBP1, SLC4A4, TAC1, DACT1, FBLN1, PRB4, OTUB2, RNF17, SEC24A, GYPA, PBX3, APLP1, ASPH, CR1, CRHR2, SCN7A, NOC4L, TFEC, HTN1, PSMC3IP, CLEC11A, TNFRSF10B, KCNC3, GAMT, PTP4A2, EPN1, PITX1, CLIC5, SLC17A7, LPO, SCTR, DRD2, DAAM2, MSN, IL13RA2, IPPK, RPA1, NR2F6, ROBO1, SRR, IPO9, ZNF587, GPM6A, ABLIM2, ZNF593, FCER1A, CYP2F1, SPAM1, SARDH, CHGB, CYP24A1, CNTN2, TNXB, SFI1, TLE3, CNR1, RAD54L2, GPR132, PGM1, IRF4, RAB14, CLCN4, PGD, PHKG2, MFNG, MAF, BIN1, PDE3A, SCGB1D2, NPR2, TTN, C1orf54, DTX4, LMAN1L, MAP3K5, BMP5, CCL7, CCND1, ARMH3, SAMD14, USF2, AK1, COL10A1, NSFL1C, ADAMTS9, SACS, PFKFB2, GPR65, POU1F1, GPR173, SORBS3, MYF5, PPP1R3A, SLC39A14, SPTAN1, LIM2, SH3BP2, GGA1, MAS1, CLCA4, MRPS12, DNASE1L3, MPO, AGTR2, TLE1, ABCD2, DISC1, NR0B1, COPZ2, FABP2, NDUFA10, MASP1, NELL2, PSMD6, SCAND1, NMU, GPM6B, AKR1B10, FZD9, PDZRN4, PGM5, CD207, GNA14, GPR50, SMPD3, SGK2, MS4A5, TLR6, ADA, NDP, PLCH1, ADRB3, SHLD2, FBXO38, KCNA2, GPC4, AGPAT4, FOXF2, SCAP, GNAL, RHBDD3, CHL1, IFNA2, CACNA2D2, TACR1, GIP, ARSB, SLC11A1, CAVIN2, BANK1, UTP18, CAMSAP1, ZNF287, NUP160, NKTR, CETN1, ANGPTL3, KAZALD1, COMT, TELO2, SCN11A, TSR1, KCNK3, PRKD2, DPF3, CYP3A43, MYBPH, SOCS1, DYNC1I1, UGT8, RPS12, MNS1, VWF, PADI2, CLCNKB, VGLL3, CCKBR, MYL4, AKR7A2, DDX24, PLXNB2, TNPO1, SLC19A3, LIPF, NELL1, DSG1, FST, NOLC1, CDH20, EGLN3, HOXA10, RAB30, PAH, LHX1, TMOD1, OR52A1, SLC12A4, ELL, TOR3A, SFN, GZMA, USP4, TF, AGPAT3, CNMD, MANSC1, HSPH1, SLC4A8, DCT, BCL11B, BGN, CTSE, TRAF3IP2, RBMS3, MBNL3, NPAT, IFI44, TRPC7, PNLIPRP2, LAMA3, CNTN5, CSNK2A1, GOLGA2, MICAL2, CARD10, SCN3B, ETV1, TBC1D16, NEU2, PPP1R12B, MMP11, KCNJ6, KCNJ2, CCND3, MT1H, P3H2, DTL, CRYGC, RAB33A, ICAM2, GRIN1, NQO1, PTPRN, SRRM2, PAQR5, KLF15, GYG2, HIF1A, PROX1, AGBL2, SNN, KIF5C, YBX2, GFRA4, FHL1, SLC13A1, BCL11A, STX11, LRRC41, ICAM4, PIK3CG, MCAM, PPEF1, RIF1, MMD, ZNF324B, GABRB2, PDIA4, MAPKAPK2, HKDC1, NID1, BORCS6, SYT11, C1orf21, RUNX2, ZNF507, EVI2A, NCKIPSD, FGF1, EEF1D, SFTPB, LMO4, THRA, DHRS9, BTK, FRMPD1, HDGFL3, CNNM2, RASGRF1, ACADL, LEPR, CLGN, ZNF592, ACSL5, GJA4, RBP3, NHLRC2, RPH3AL, SGCD, LAS1L, F11, ADRB1, ZNF674, PCBP4, PIERCE1, CHERP, AMBP, GABRA2, DNAH3, NR1I3, MDM2, MICAL3, FGF14, PF4, FOXP3, GPR161, GPLD1, MCTS1, MOXD1, HTR2A, MRPL12, PLCG1, CDH12, MOCS1, PLP1, BEX1, CD244, PDE4C, TEC, PTPRC, CKB, CIITA, LCP2, GSG1, ABLIM1, ISL1, REL, NTRK3, OSGEP, ZMYND10, CCN4, PLN, RHOF, ENC1, TREM1, FLT4, TMEM100, SFRP4, TMEM45A, KRT23, GCM2

Column: 12864_2016_3260_MOESM7_ESM.xls-Table_S6_csv-Table_S7_Differentially_expressed_genes_from_OSCC_cell_lines
Genes (69): ALPP, HOXB8, LIPC, TWIST1, GPRC5B, ADAMTS20, NPR1, MYO7B, HOXD13, HRK, RPE65, HOXD11, HOXC10, HOXC13, CST6, HOXA10, PDE3A, ALPG, HOXA7, SMAD6, HOXC6, CACNG4, HOXB7, SAMSN1, FOXC2, C4BPB, HOXA2, RBP3, HOXC11, ID1, EN2, HOXA6, HOXD3, FOXF1, SLCO1B1, KCNK5, TRPM2, GPRC5A, HOXA9, SCNN1A, SLCO1B3, INHBB, ANKRD1, HOXC8, LHX1, GATA2, HOXA11, GFPT2, KRT81, BLK, HOXA3, TERT, PSCA, DSPP, HOXB9, HNF4G, HOXD1, RHOBTB3, BIRC3, ALDH3B1, HOXC5, SLCO1C1, SOX1, LHX2, HOXB6, HOXA5, H3C2, OLR1, HOXD10

Column: 12864_2016_3260_MOESM7_ESM.xls-Table_S6_csv-Unnamed_4
Genes (85): KCNK10, ARMCX2, ZNF43, KPLCE, GSPT2, RANBP17, ASTN1, CYP2R1, SOX2, ZNF415, CYTL1, ZNF667, MTMR8, PPARGC1A, NAP1L3, CNKSR2, APOE, CNNM1, NOVA1, CXCL14, ALOX15B, PCYT1B, LDOC1, RPS6KA6, GPX7, TSPYL5, ZNF257, CFH, PDZRN3, ZNF135, GABRB3, PTPRD, KRT7, CGREF1, SULT4A1, PEG3, PLA2G3, G0S2, INPP5D, SLC2A10, GPR27, SLC1A1, SLAMF7, SLC15A1, SLCO4C1, GSTM1, ANKRD6, ATP10A, CHRNA6, ROBO2, THY1, NTSR1, ZNF208, MCHR1, STK32B, DTNA, EPB41L3, ZNF471, GUCY1A1, HS3ST2, IGFBP5, AFP, POU2F2, KCNA2, BARX1, ENPP4, GSTM2, HTR1B, FBXL7, FMO2, PODXL2, ZNF682, ST8SIA2, INA, NOS1, SHC2, LRP3, SLC27A6, NOX4, KRT75, GRIA3, ITM2A, BEX1, TMEM47, TRO

Column: 12864_2016_3260_MOESM6_ESM.xls-Table_S5_csv-Table_S6_Differentially_expressed_genes_from_GSE35141
Genes (165): ACP3, LCN2, PCP4, SHOX2, TMEM140, CRHBP, CFHR4, NXPH3, BMPR1B, LGALS9, FEV, SLC17A3, ARHGAP24, LARGE1, SLC1A1, PCDHB8, HES2, TLE4, GSTA1, PPP1R14D, PIP5K1B, TBX1, ADH7, CDH6, PGCKA1, FBLN5, CA12, SPTB, USP46, PKD2L1, ADAM28, CSPG5, COL11A2, P2RY1, CFH, ID4, KCNH6, SLC26A1, CD244, PLCL2, ARHGEF9, KCNK2, TPTE, VILL, MAPK10, LYPD1, CHN1, APOD, ITGAX, KCNS3, USP9Y, SDK1, OAS2, SYNE2, LEF1, EFHD1, SCRN3, SCN8A, CUL3, MME, ZBP1, LNPEP, GABBR2, ENO2, CADPS2, PTPRO, MPPED2, SEZ6L, PTPRZ1, PPARA, TRIM17, COXFA4L2, MYH15, MSMB, RASGRP3, ANXA6, EMID1, ETV7, TRIM21, ADGRL3, EGFL6, CYP39A1, ROR2, TLE6, CACNB4, NPR3, PDGFRL, NCALD, SLCO1B3, CYP2F1, WARS2, KLF1, RBP1, GNGT1, CCL23, TRIM9, DNAJC12, PPM1H, POF1B, PRKCG, ICA1, PCDHB12, CCL17, GSTA3, HTRA1, INHBB, HPD, TLR5, ENPEP, PTPRN2, CALCA, KLHL3, KLF8, GNAI1, SPATA6, RASGRF1, PPP1R9A, ABCB11, PLSCR4, TSPAN12, TCIM, SCNN1B, GPC3, CDH7, SYTL2, DGLUCY, CACNA1D, SCN9A, LGI2, GRAMD1C, ALOX15, SUSD4, CD302, F5, ELF5, SNTB1, PLEKHB1, PCDHB11, CDH4, AKR1C1, SULT1E1, SHBG, SCML2, NSD2, SYT1, MYB, IL18R1, IFT57, BCL2L14, KSR1, L1TD1, ADH1A, DNAH7, SRPX, SNCAIP, CHRM2, WNT5A, TSPAN7, ZBTB20, ATP2A3, PRAME, PRDM16, ARHGAP25, PRKAR2B, CAVIN2

Column: 12864_2016_3260_MOESM6_ESM.xls-Table_S5_csv-Unnamed_4
Genes (100): SELENOP, MAN1A1, CSNK2A1, TTF2, STAG3, QPRT, PTPRE, PAOX, DCN, IMPA1, SOCS2, COL4A1, RGS2, IGFBP5, DPYSL3, DKK3, CD6, TPM3, IQGAP2, HEYL, CREB5, HEXA, COL4A2, FUT9, RFX1, RIBC2, GRK5, TAGLN, CNN3, GAL, OASL, CC2D1A, TMEM45A, PTX3, FLI1, COL8A2, ZNF239, ARHGAP29, ALPG, PPP1R3C, CNIH3, GSTM3, ATP9B, CCND2, DARS2, KRT23, CCN1, TGM2, BMP4, TNNI2, COPZ2, FRMD4B, PYCARD, KRT4, PSG6, PTHLH, ACTG2, NPTX1, PDE4A, NES, VIM, BACE1, ECHDC3, CSF1, TERT, RASAL2, TM4SF1, SLK, MSLN, APOC1, BCL2L10, FHOD3, CCK, SNRPN, KLK1, ROR1, GRIN2A, SERPINB9, GSTM1, ADAM19, TNNC1, ZNF160, KIAA0040, SOX15, DCK, CPNE3, DUSP5, SPP1, TOR3A, RARRES1, CTSZ, DIO2, PADI1, ISL1, HDGFL3, IL27RA, CYP26A1, HEG1, ARHGAP19, TNFSF9

Column: 12864_2016_3260_MOESM3_ESM.xls-Table_S2-Table_S3_Differentially_expressed_genes_from_GSE4342
Genes (204): RAB17, SPINT1, SCEL, CDCP1, ENDOD1, SLC2A10, C1orf116, FOXA1, PLEKHF2, KLK10, ST6GALNAC2, OVOL2, CYB561, SCNN1A, PLAAT4, FGFBP1, STAP2, SDC4, CD47, LAMC2, KRT4, DSP, SH3YL1, DST, LAMB3, EPS8L1, VAMP8, RHOD, ARHGAP29, B3GNT3, CLDN7, PEG10, MUC1, CD9, FUT8, RAB11FIP1, KRT8, CEACAM5, CTSS, BSPRY, RIPK4, GJB3, FUCA1, MUC16, IRF6, MAPK13, SERPINB5, MYO1D, TSC22D3, EGFR, ELF3, PPL, F11R, CRABP2, HS3ST1, FAM3C, CDH3, IDS, SOX4, BIK, PLAT, EPN3, DDR1, GUCY1B1, ADGRF5, AGR2, PRKCH, RAPGEF5, TJP2, SVIL, VAV3, GALNT3, SMARCA4, FGFR2, EPHA1, ANOS1, PIK3R3, CPE, ERBB2, DAPK1, TMPRSS4, LY75, ERBB3, EXPH5, PRDX2, ADAM28, SH2D3A, FXYD3, VPS37B, KCTD12, JUP, MB, MTUS1, SPINT2, RBPMS, PRSS8, NAT1, SRPX2, COBL, TSPAN13, MAP7, ACSL1, ITGB4, ZNF468, CLDN3, IGFBP2, VWA1, LSR, ATP9A, DHCR24, GPNMB, PTK6, MALL, SFN, GPR87, CD24, KLK6, MRFAP1L1, TACSTD2, TNFSF10, CAMK2N1, TSPAN1, GLUL, EHF, TMC5, TFAP2C, KLK5, GRB7, KRT19, ZNF165, CLMN, WFDC2, SLC1A1, EPS8, DKK1, PRRG4, TTC9, ALDH1A3, GABRP, ARHGDIB, EPS8L2, MST1R, DTX4, KRT7, ZNF91, TRIM2, MET, F2RL1, LAMA3, GSN, CDS1, CX3CL1, RAB38, CTSH, AREG, CCNG2, ZNF185, DENND2D, JAG2, TIAM1, PRKCZ, FHL2, AP1M2, CLIC3, RAB25, GPRC5A, COL1A1, ADGRG1, PGCKA1, INAVA, CBLC, KRT15, PAK6, LAD1, GALNT12, APOBEC3B, F3, S100A2, ANXA3, MYO5C, FA2H, ENPP4, IFITM1, IFI27, ST14, LGALS3BP, CST6, MYO6, GRHL2, EDNRA, CLDN4, KCNK1, DAAM1, CDH1, SDC1, EMP1, CDC50B, ELMO3, HSPB1, TMT1A, S100A14, CD74, TNFRSF21, MAP3K9

Column: 12864_2016_3260_MOESM3_ESM.xls-Table_S2-Unnamed_4
Genes (137): TNPO1, PTPN12, EPB41L2, VIM, MCL1, SACS, CXCL5, CAPN7, ADD2, BDNF, BCAT1, SNAP25, PRKD3, PTX3, FSCN1, SLC6A15, CXCL3, BAG2, ASNS, QKI, SLC2A3, FGFR1, SATB2, SPP1, CLGN, UCK2, NNMT, QPCT, LMAN1, IMPA1, CTSL, EMP3, PRAME, PIR, POLR2E, ANTXR1, SLC7A1, COPA, ILF3, UCHL1, PTPN14, PRNP, NUCB2, CCN2, PRKDC, CUTC, POGLUT2, FOXD1, MAGEA4, DHX9, ST6GALNAC4, SERPINE1, BCLAF1, COL5A2, SLC39A6, ANXA6, RECQL, ARL3, ZNF45, TGFBR3, NRAS, SOD2, PAPPA, GLIPR1, SMC3, PSAT1, PFKM, C1S, PMP22, JAM3, CALD1, CAP2, PHTF1, MYC, PPIF, BMERB1, DZIP1, PDE4D, SLC16A6, GSTM4, MAGEB2, ID3, COL4A2, KIF18A, PCID2, HTRA1, SMAD2, AKAP12, EIF4G3, ALDH1A1, SCD, PDE4B, MCAM, DMXL2, OSTM1, CA12, SHC1, PSIP1, TSPAN4, SLC16A1, TFAM, BLMH, LRP8, BCHE, MLLT11, VAMP3, IL11, TMEM158, POPDC3, SLC7A11, RFK, SLC38A1, NQO2, UAP1, NID2, PTPRG, PHLDA1, DDX3X, SEPTIN10, SLC38A2, COL4A5, COL6A2, GNG11, HS3ST3A1, CREM, PROCR, EXOSC8, FADS1, CLIC4, CUL4A, DNM1L, ACAA2, NEDD4, CANX, RUNX3, CEBPG, NFKB2
